Paper: PMC10967865
Gene lists read by software from the paper's tables and supplementary files (Rummagene). Names were converted to human gene symbols, whatever the organism studied; row order is not kept.

Column: biomedicines-12-00597.nxml-Table_1-Gene
Genes (5): ABCB1, CYP1A2, DRD2, HTR2A, SLC6A4
